Gene lists read by software from the paper's tables and supplementary files (Rummagene). Names were converted to human gene symbols, whatever the organism studied; row order is not kept.

Genes (14): IL2 CCL2 IL10 CXCL10 IL7 VEGFA IL9 IL17A IL4 IL15 CCL5 IL5 IL6 IL13
Column: pone.0076091.s002.xlsx-Online_Table_2-Unnamed_6
Caption: curve was averaged, showing the dynamic range of each analyte; results are presented in **Table S2**  Detection limit for standard. (XLSX)  Click here for additional data file

Genes (8): IL6 IL10 IL7 IL9 IL13 IL4 IL5 IL2
Column: pone.0076091.s001.xlsx-Online_Table_1-Unnamed_0
Caption: standards from all 22 plates and the means of those %CVs are presented in **Table S1**  Standard concentrations. (XLSX)  Click here for additional data file

Paper: PMC3861126
